Paper: PMC6706802
Source: Rummagene, which extracts columns of genes from supplementary tables. Genes are given as human symbols even where the study used another organism, and not in the table's order.

Column: Table_2.xlsx-Mean-Unnamed_12
Caption: S1A and mean fluorescence intensities (MFIs) acquired for each of the 322 surface antigens (**Table S2**)  Click here for additional data file
Genes (221): CD109 CD46 EGFR TREM1 NCR2 CLEC4C CSF2RB CD86 FCGR1A FCAR IFNLR1 MCAM THBD TNFRSF12A SLAMF6 MSC CSF3R LAMP1 ITGA2B CCR3 IL4R ICAM1 FASLG CCR5 TLR2 CD69 SIGLEC1 TSPAN7 IL6R CRLF2 CD99 TNFSF4 SPN ICAM2 PLAUR PTPRJ MME CD2 PDCD1 FAS ABCG2 IL2RG CD9 CD19 TNFRSF10C HAVCR2 CD83 CD27 CD38 VCAM1 TNFRSF14 CDCP1 CXCR3 CD36 CD7 CD4 CD5 TREML2 ITGB4 CR2 CD209 INSR ENPP3 TLR6 ITGA5 PTPRC CD163 TNFRSF10B TNFRSF13B TNFSF13B IL9R CD6 HLA-E CD52 TNFRSF10A BST2 SELE CD58 ACE SIGLEC7 NECTIN1 CD44 THY1 CD70 SIRPG ITGA1 TNFRSF9 NCAM1 CD28 TNFSF11 ICOS KLRB1 ICAM3 CEACAM8 PECAM1 FLT3 NGFR FGFR4 FOLH1 TLR4 TNFSF10 CSF1R CD180 IL7R FZD4 DPP4 PDCD1LG2 KLRD1 KIT NCR1 NECTIN2 ITGA6 CLEC12A NRP1 IL10RA NCR3 CD34 FCAMR ABCB1 CD207 KLRK1 ALCAM SLAMF7 ERBB2 VPREB1 SELL KLRF1 CD81 CDH2 CXCR1 CD22 HLA-G FCRL5 ALPL TFRC CD244 B3GAT1 CD40 LY9 ADAM10 PVR CD33 IGLL1 CX3CR1 IL3RA CD14 SDC1 FUT4 CD74 C5AR2 CCR6 ICOSLG TNFRSF25 SEMA4D CTLA4 NT5E CR1 PTGDR2 FCER2 CLEC10A SELP ITGAV CD276 IL18R1 ATP1B3 SELPLG TLR10 C5AR1 CD274 ACKR3 CD48 TNFRSF13C CD226 CD200R1 IL15RA CD84 CD53 ENTPD1 CD63 TNFRSF18 TNFSF14 IFNGR1 CD80 CDH1 SEMA7A CD96 LILRA5 CD59 ITGB3 CCR10 CRTAM ANPEP CSF2RA SIGLEC5 IL21R CD40LG CD200 CCR7 BTLA ITGB2 CD82 CD164 IGF1R CLEC9A TNFRSF4 CXCR4 ITGB1 IL2RB TNFRSF8 DLL1 DLL4 MRC1 CD93 NPC1 CD55 CDH5 ITGAE SLAMF1 SIRPB1 CD47 CD24
